Paper: PMC7499116
Gene lists read by software from the paper's tables and supplementary files (Rummagene). Names were converted to human gene symbols, whatever the organism studied; row order is not kept.

Column: main.nxml--Germline_mutations
Caption: 1, TMEM127 (n = 1), VHL (n = 1), and WRN (n = 1) (**Table 3**)  Shortlisted and validated variants from targeted sequencingGeneAXIN2TP53KITSETBP1MLH3APCRHBDF2TMEM127FANCMGPC3SMARCE1VHLMLH1BUB1RB1NF1PTCH2ATMWRN
Genes (19): KIT, TP53, RB1, PTCH2, SMARCE1, MLH3, RHBDF2, GPC3, NF1, WRN, AXIN2, VHL, APC, SETBP1, ATM, TMEM127, MLH1, FANCM, BUB1

Column: mmc2.xlsx-Spplimentary_table_1_snpfunc-Unnamed_18
Caption: Supplementary data 2
Genes (12): MLH3, APC, FANCD2, TP53, BRCA1, WRN, FANCB, MSH2, FANCA, PMS2, MET, MLH1
